Paper: PMC9437919
Source: Rummagene, which extracts columns of genes from supplementary tables. Genes are given as human symbols even where the study used another organism, and not in the table's order.

Column: Table_1_v2_Supp.xlsx-Sheet1-Table_S1_The_list_of_42_pyroptosis-related_genes
Genes (41): IL1B CASP5 NLRP7 ZBP1 IL6 PLCG1 NOD2 PRKACA CASP6 NLRP6 GSDMC ELANE IL18 CASP1 GSDME GSDMD GPX4 CASP3 PYCARD GZMB PJVK DHX9 GZMA TNF CASP9 NLRC4 TIRAP NLRP1 NOD1 NLRP9 NAIP SCAF11 GSDMB AIM2 CASP8 NLRP3 APIP CASP4 NLRP2 GSDMA TREM2
